Paper: PMC12465832 (part 3 of 3)
Gene lists read by software from the paper's tables and supplementary files (Rummagene). Names were converted to human gene symbols, whatever the organism studied; row order is not kept.

Column: 40659_2025_642_MOESM8_ESM.xlsx-Table7_Metas_Top100_terms-Unnamed_3
Genes (501): METTL16, DHX30, INAVA, POPDC2, ZMAT2, EVC2, TMA16, MRPS17, TNK2, ESM1, EZH2, SNTG1, KCNJ5, NUP43, CCDC152, JAGN1, XRCC5, IKZF2, UNC13A, RPL36A, MRM2, SLAMF1, ZNF500, SCNN1G, ARSK, ANKFY1, IFT22, TOMM20, CISD1, MIS18A, PRNP, CLIP1, NOL8, TRUB2, SQLE, STRBP, TMEM185B, PSMG1, ENOSF1, PRAMEF15, UBXN11, SOX2, TMED3, EXOC6B, TBX15, BCL6, ACSL1, SEPHS1, NUDT9, ZNF660, SRD5A1, MRPL24, RNF166, ARL6IP6, TM9SF2, SNF8, RPS7, PRAMEF9, SLC39A14, AMOT, PAQR5, NCKAP5, NOTO, REPS2, VTI1A, CUL5, PDCD11, ZNF79, ENO1, WDFY2, SRPK2, RNFT2, APOL6, RPS27, RNF150, CEP97, WIPF2, IGFBP3, SLC5A12, KLHL5, MKNK2, RBM5, BCAS4, CEP89, REL, HSPA2, GXYLT2, FBXO36, KCNK16, MALL, TP73, TNPO3, RBBP4, ORMDL2, GLRX3, LMNA, TRPM3, IDH2, DNAJC27, ZSWIM5, TMSB4X, RSL1D1, CYCS, SLC2A9, LRSAM1, PRPF6, TEX35, KCTD16, YEATS2, GSDMA, GJD3, VMAC, CCDC174, RBM12, PIGR, TIMM8A, CAPN13, SEC61G, HNRNPK, TMEM216, CTBS, SCP2, WBP11, GAPVD1, TAF11, EZR, NTPCR, TAS2R4, KRTAP5-9, WDFY3, CERT1, KIF3A, NXT2, DKK2, GNL3L, CLDN1, ICMT, BRD7, RAB19, NUP98, PRDM4, IL24, PRR15, TLNRD1, TCF20, KSR1, NT5C1A, ZCCHC24, SECTM1, RPH3AL, STUM, SPAG16, DDX1, RETREG1, IL32, KIF21A, CCDC122, RAN, E2F3, STK38L, TOR1A, NOX5, PCSK1, MCM3, GSTCD, SARAF, RRM2, MRPL37, ZNF568, MTARC1, ERGIC1, LCLAT1, PCDHB2, CCNJ, C7orf33, RTKN, HTR1F, COXFA4, RABIF, ARHGEF26, SLC1A5, FPGS, GAN, OGG1, SPINDOC, BACH1, LRRC59, GABRB1, NSF, GMPPB, CD200, LRP1, GPAT4, ST6GALNAC3, MCU, SCAI, FAM186A, ZNF585B, NDUFB2, ABHD2, ZFP64, KCNK5, VCPIP1, RPL24, ZC3H12C, B4GALT6, TMCO1, BDKRB2, PARP4, PPIAL4A, RCAN3, IFI44L, PDZD2, UGT2B10, RAB41, ZNF367, WDR62, CSNK2A1, ANGPTL7, KLF17, MGST3, SLC25A53, CKB, PAK1, HOXD13, SETDB1, BPNT2, TGFBI, NOTCH2, NSUN4, LRRK2, GUF1, ATF6B, TMEM123, UNC119B, GTPBP4, SLC41A1, NOAZFP, WHAMM, MMD, HAUS3, SLC3A2, PIKFYVE, YES1, TMEM126B, CAPN7, GATAD2B, NQO2, SIGMAR1, OTOF, TAF8, AMDHD2, ZNF502, EGLN2, SORBS3, POLDIP3, SLC15A1, FPR1, RPS15, CNNM4, AKNA, YWHAH, GPR55, F2, RMDN1, ATAD1, OAF, SNAI1, CCDC88A, EMC7, FAIM2, NPRL3, POLR3D, CACNG6, NUDT5, IP6K1, KCNJ13, COG6, WDR73, VPS4A, PPP1R3D, KLF7, ACAT1, RIMBP2, CMTM6, TMEM201, MAML2, SMAD1, PRAMEF4, CD55, MED1, UBXN2B, CYYR1, CCDC15, AFMID, RUSF1, FGFBP3, NSUN2, KIAA1217, VEGFA, SLC35E4, MGAM, RAB11FIP1, PHF1, ACTRT3, IFNAR2, PLCXD2, JMJD6, PRKCE, SLC35D2, SLC25A42, TOLLIP, PRAMEF26, RFX7, MRC1, MDN1, OSBPL1A, ZNF35, ARHGEF37, ZBTB49, ZNF207, NBPF15, PPP1R12C, VEGFB, SELENOI, SMARCC1, INPPL1, ASNSD1, MAOA, SLC5A2, PLOD2, DARS2, MTMR14, NCAPG, ABCB1, SLC25A3, LZTR1, TRIM27, IFT38, ELAVL3, FCMR, LHFPL2, C3orf38, ZNF432, ACKR5, NUDCD2, PXMP4, APBA1, PTPRM, DCAF11, SLC39A8, EMC2, ATP1B4, MN1, MYO5C, NSG2, POLR2A, TOR1B, IFT54, ROBO4, PALM2AKAP2, SP3, SEC61A2, BCL2, ZNF362, MCFD2, MTA3, PGPEP1, HRH1, PRKAB1, PIP4P1, CREB1, GNPNAT1, FCGR3B, CENPF, ACP1, SLC39A13, DHCR24, SKIDA1, TNFSF14, TXK, L2HGDH, PRKRIP1, HLX, CACNA1E, PRDX2, C1QTNF3, CNNM2, STRIP2, TBC1D14, TBXAS1, DMXL2, NDNF, ZSCAN23, CDCA4, AADACL3, TXNRD3, APOL2, MTCH1, RNF8, ZNF507, UVRAG, EMC3, ATP1A3, RESF1, MAFK, ESRRG, DUOX2, STIL, LYRM4, DMWD, BLTP3B, NNT, DYNLT1, ZNF618, ZNF831, AGTRAP, HMGCLL1, KANSL3, SLC7A5, PELI2, GCC1, BROX, MRPL30, AIFM2, SLC31A1, EBNA1BP2, PSAT1, RAPGEF3, SLC27A1, SRC, SMAD4, ZNF233, VIPR1, POLR3G, PRC1, LRRTM4, TEF, CCDC9, ENPP5, DDX3Y, STXBP4, RPL3, ZNF606, PI4K2B, NDST3, PEAK3, TAF1, ADK, SNCA, SPIN3, MAPK14, TMEM181, SELENOH, CHMP1B, NCAPG2, TNFSF8, MBOAT1, SPATA18, DHCR7, STK38, NUFIP2, ZFAND4, NSG1, TSC22D2, DDX5, ACBD7, LIF, LMX1B, SPDL1, CLCN2, KCTD20, SEMA3G, TFDP2, PRAMEF11, TUFM, CD81, KIFC1, AMER3, HLA-DOB, ZAP70, KCNK13, CACNA1A, DBR1, PURA, LMAN1, PHETA2, RIPOR2, CCT7, KRABD4, APOBEC3F, FBH1, IGBP1, RPE, TRIM25, TMEM239, RPS6, GOT1, CZIB, PICALM, PEX16

Column: 40659_2025_642_MOESM8_ESM.xlsx-Table7_Metas_Top100_terms-Unnamed_4
Genes (795): PCDHB2, ZMAT2, CINP, VAMP1, DCAF7, MBNL2, E2F1, UBA2, TACC3, USP10, SRC, KLHL2, VKORC1, PLOD1, USP8, AFTPH, SEL1L, HHEX, S100A7A, CCL3, EHD1, COPS7A, CCL4, CLVS2, ATPAF1, BTBD10, RBM25, AK3, RBBP8, ALDOC, SRRT, INAVA, PTGFRN, PER2, PSG4, TTC9C, EPS15, PXYLP1, ATG5, INTS11, RANBP1, TBC1D14, ACD, TOM1L2, NUDCD2, USP13, ZNF217, ARHGEF7, GTF2I, FAM91A1, SERGEF, GCM1, CCNL1, RUNX2, BTN2A2, LDHB, SLC35G3, TNRC6B, BRWD1, LPGAT1, TMEM70, RRP12, SWAP70, DENND6B, ARHGAP19, MOSPD2, TNFRSF13B, BCAR1, TBC1D4, RBBP9, AAMP, TLR6, DNAJC3, SLMAP, RGL1, RPA2, ANPEP, NCKAP5, ANGEL2, CDC73, BCAN, CD302, FBXO10, NR4A2, NTPCR, ZNF273, PRKCH, UGT2B10, HACD3, KRT7, MPV17, EIF4E2, VGLL3, LTN1, DTL, RPSA2, CATSPERB, RPS4Y1, CYP11B2, ANKRD12, PNN, KCNJ14, PRMT2IP, PHLDA1, TENT5C, IL1B, RPRD2, CC2D1A, EPC1, KAT2A, ADD3, CGN, AGPAT2, CMTM3, PCDH10, CCDC32, TFB1M, CYB561D1, BMP7, STAMBPL1, CEPT1, GUCD1, EEF1A1, BEX1, AMPD2, SNX12, NOL11, S1PR2, CA13, TRIM11, RPL7L1, ESRRB, UBE2C, UNG, RPS7, RAB5C, PLIN5, OGFR, PRXL2B, CIRBP, CYP19A1, KHNYN, ATG4A, MBOAT1, C8orf33, CNN2, ARL17B, MYPN, MAPK7, PLXNC1, REM1, BRD9, ZNF813, SMARCA2, DNAJC21, DDX3Y, SOX4, WDR1, RNF111, PCK2, NIPSNAP2, MIMS2, SLC37A1, CCNI, JADE3, STX12, POGZ, WDFY2, CHEK1, TGFB1, RNF167, ILF2, PDLIM5, ACP6, KCNQ1, ZNF319, DYNC2LI1, DDX5, HAPLN1, HDAC4, ADPGK, ALAD, TMEM107, NAPB, CIT, NUTF2, ST7L, ATXN10, SULT2A1, PITX1, NEK6, MT-CO1, TNF, ADAM17, GET1, ARL6IP1, SGSM3, ATF2, ARFIP1, MTCL2, ZNF138, CPD, WNT10A, SSR1, CD34, PDLIM7, SLC16A13, DDX47, MIER1, PRDX6, FAH, APOOL, HK1, FAM234A, KITLG, SEC61B, PHLDA3, NXPE2, GTF2E1, DOCK4, C11orf68, ZFHX4, PPTC7, RHOQ, STK4, TLR2, PAF1, CCNA2, JAZF1, HMGCS1, PACSIN3, MMP14, MAFB, MTRR, DND1, SEPHS2, ABCA2, TMEM92, KPNA6, ALG5, MMS19, PPP6R2, ITPR1, GNPAT, VPS4B, ABHD14B, SNX17, WDR20, SNRPC, ZNRD2, ANKIB1, MED13L, SETX, DHFR, SOCS6, ABCE1, MED28, LBR, SLC4A7, PIK3R3, SLC35D1, SPTY2D1, HIF1AN, ARFGEF1, ZNF430, FBN2, NOP56, MACIR, TTLL7, DBR1, ABCB9, ZMYM2, HS2ST1, USP5, SPTSSA, HNRNPA1, SYDE2, MPIG6B, MALL, SBF2, YTHDC1, GAK, ZNF281, PRKACB, TMEM117, FSCN1, SLAIN1, PDZD11, CBX7, VRK1, SLC35B2, PSTPIP2, MEF2A, DAAM2, TOMM34, PACS2, MC2R, TPM3, SLU7, PSMD1, CHUK, CASQ1, RNASE1, DEDD, ARHGEF18, AURKB, S100P, AARS2, MMGT1, RASSF1, MCM10, RALA, USP34, UNC45A, KIF3A, EMC2, STK11IP, CYP2U1, ZNF423, TOMM22, HNRNPK, EWSR1, IKZF1, POPDC2, SIRPB2, MED12L, TMEM64, ZNF704, SHCBP1, ZC3H15, OTUD7B, MT1M, HEG1, CCT7, VHL, ARL1, SEL1L3, CAP1, SUMO3, FGFR3, MBOAT7, PIK3R2, FOSL2, TNRC6A, TMED7, SESN3, C8orf58, NOS3, MPHOSPH9, NCOA5, SGMS2, SWT1, GRK4, CHD8, XYLT2, PFN2, CDC42, FBLIM1, CNDP2, SH3KBP1, EIF3L, H4C15, FGF11, SVIP, PKM, RAB5B, COP1, POLD1, CTCF, MRPL27, DGCR2, CDKN2A, ADRM1, RASSF5, VCPIP1, IQCB1, USP31, KAZALD1, PSMC4, GINS1, CWC27, DHX57, GYG2, CNOT6, PUM3, DMTN, SLIT3, TPM1, CPPED1, CCAR2, RACK1, SLC9A6, PRKN, TNFAIP8, RAPGEF4, AGO3, IDNK, DONSON, BACE1, ATAD3A, HCN2, HOMER1, ZMYND11, NASP, PCNA, ECH1, WBP1L, TAF1, CASP9, SNTG1, ZNF521, DUS1L, GATA3, GFOD1, STING1, THOP1, ZMYND19, SIVA1, FKBP1B, FNTB, NEMP1, H2AC20, SLC6A15, CRX, NIPA1, HCN4, BSDC1, ANXA2, ATP1A1, PNP, GPR55, STAT5B, WWP2, ANKRD17, ZIC5, TNFAIP3, NFX1, ELOVL4, KLHDC2, SLC52A2, ITPR3, PI4KB, EGFL7, FOXR2, HARS1, CHCT1, TNIP1, TMTC4, CHFR, YPEL1, FBXO36, ATF3, RAPGEF2, XPO1, FBXO8, UQCC1, PIM2, ATG2B, SNTB1, ARHGEF28, NT5C1A, RRAS, MREG, CCAR1, TP53, ITFG1, KCNJ5, EMID1, ROR1, ZNF721, GSDMA, TCF25, FAS, SFTPB, KLF10, PCGF6, PIGR, LRP8, DEPDC1, ARRDC3, BTBD3, ADGRL2, KCTD20, ESCO1, RAPGEF6, UBE3A, MRPL40, FSD1L, DCAF4, AGFG1, RHOT2, IL4, KCNJ2, ZNF567, MRPS24, SP1, NUP54, IGF1, IMPDH1, NCDN, VPS25, REPS2, TNFRSF1B, TMEM94, C2orf42, CUL4A, ZFP28, ADAM28, EXOSC1, TOP1, CAMTA1, PHOSPHO2, NAE1, MAP3K14, CEP57L1, IMPDH2, FAM120C, HBQ1, EIF4A1, KLF17, DDX27, DYNLT2B, FBN1, GAPDH, EREG, CDC20, NOP14, DCP2, TDRP, GMFB, GIT2, PSMD14, NCBP2, CEP350, RCE1, CCNG1, PRDM16, CMTM4, MALSU1, CA2, SGTB, NDRG1, CDCA8, ACTL6A, DNAJA2, COPS5, CLTA, BTBD7, RAET1E, LASP1, RNF144A, ARPIN, PTEN, SOS1, RHEBL1, RBPMS2, HMGB2, RRAS2, PTK2B, STRADB, KMT5B, ZDHHC7, ABCB10, TAF15, ZNF618, EFR3A, RAP2C, RAF1, SYBU, CCNB2, BRCA1, IFNG, TRAK2, DCC, TRIM59, PRAP1, GNA12, LSM12, MLEC, TCEA3, PRR14L, SELPLG, CCL2, JARID2, SNX30, CDK5R1, MIS18A, PROSER1, TMEM9B, RASA1, MED22, KLHL20, ZEB1, WEE1, MIX23, ACSS3, PDE6B, DERL1, PDE1A, AGPAT3, TPCN1, SNX33, ZNF550, ARMC8, NOTCH1, PCMTD2, JAK1, TYW3, HDAC1, BRD8, C2orf69, UCP2, GCLM, CTR9, STX16, RGS3, ANKRD10, TNKS, HNRNPL, NF1, LRRC10, CCDC39, KIAA1210, DYNLL2, CDCA7, TENT2, OTUD1, FOXQ1, DBF4, SCML1, ALKBH6, DSC2, NOTUM, KCNK2, BCS1L, NR3C2, HNRNPUL1, INPP4A, TWSG1, LRRTM2, UQCRC2, ZIK1, NET1, STIL, RPN2, NFKBIA, TOPBP1, TNFRSF11A, ALDOA, DBNDD1, LMAN2, BEND3, KIFBP, APOL2, CORO1A, NMT1, PSAP, KAT2B, DEF8, ZNF544, TAF4, DSN1, SERINC3, BCL7B, DUT, ZNF253, TPGS2, TCF4, TNFRSF12A, ST13, NR0B2, MACF1, RRAGD, C11orf96, DNAJB12, TMEM45A, PHF10, SMYD2, REG4, IL18, NICN1, HSF2, ALG2, G3BP2, MT1E, EPN2, PDCD6IP, ARPC5, AP4B1, ATG16L1, SESN2, S100A8, ELP1, PEAK3, BLOC1S2, GSTP1, DMXL2, BCL2L11, ACAT1, GORASP2, DNMBP, RNF11, MAP3K9, CNOT7, ZNF875, BCL7A, ALG1, WDR54, KDM1A, RNF145, BLTP3B, BCL2L1, MAGI1, MED24, THUMPD3, PALLD, HDDC2, MRTFB, SFTPA1, TUBGCP2, VCAN, NCSTN, KICS2, TNK2, FUT4, ZFYVE9, PAFAH1B2, ATP6V0E1, PLAU, GTF3C2, BACC1, COMMD9, BCL3, PRPF6, EIF4G3, HACL2, FAF1, LDLRAP1, ZNF107, OARD1, MRPS22, AP5B1, ATMIN, PSMD9, PGBD5, AUNIP, FAM168B, H4C14, NDFIP1, CSTF3, PRDX1, BLTP2, NFIA, ERCC4, FBXO34, BBS12, ATP5F1B, HNF4A, UBE2A, METAP2, HIC1, SAMD1, ABCC1, HERC3, AKAP7, SOCS4, THAP12, TAF1B, DNAJC5, DDHD2, CCDC122, MRPL32, FLNA, TGIF1, EXOSC8, P2RY11, RPL19, RAB18, TSNAX, ZNF526, ZCCHC14, PA2G4, TAB3, TCP1, MAPK14, NDUFB2, PIWIL4, CUL5, PRRG4, FTL, GJA1, PDGFRB, PABPC4L, ABCC4, FRMD6

Column: 40659_2025_642_MOESM8_ESM.xlsx-Table7_Metas_Top100_terms-Unnamed_5
Genes (927): EPC1, MACF1, FEM1C, CBFA2T3, MIS18BP1, PSMD12, CDCA4, FBXO3, C1orf56, CNPY3, NT5DC2, DNAJC9, PDK4, CRHBP, ABHD10, TGFBR3, FLNA, CAPZA2, ADORA2A, SMDT1, AKAP13, TSLIG3A, PRDM4, POU2AF1, PA2G4, ADORA3, RPS3A, PRIMPOL, SLC25A38, FRYL, ZFHX3, SEC24B, SEMA6A, CLDN2, ELF3, OTOL1, RRP12, BNIP3, SIPA1L2, SAV1, SCAF1, MYO5A, DIXDC1, DTD1, GLP2R, SOWAHC, GOLGA5, SUN1, HELZ, ENPP4, ALDH2, RNH1, MSH2, IMPDH2, SGTA, RPL5, RNASEL, CREG1, DDX41, TNK1, LRIF1, FAM89A, RAB1B, PPP6R3, H2BC3, SON, DCAF13, CEP55, YRDC, BAZ2A, MED11, SLC12A2, ZNF606, PIP4P1, RFK, UBR3, WEE1, DNAJC1, ZNF449, CIB1, DNAJC2, NR1I2, STRADB, CDK6, WDR43, BYSL, ECPAS, RABGGTB, NTHL1, YBX3, C1orf21, CCT3, RPL6, SSU72, GEMIN5, TAF15, SYF2, VEZT, ROGDI, NEMF, TM7SF3, PGD, UBE2Q1, GPCPD1, GATAD2A, CCNE1, NCSTN, SREK1, PPIG, IFRD2, JAK2, CDK1, SPRED1, TUT7, ALDH18A1, STK38, DDX54, TLK1, DYRK2, SLC19A1, HNF4A, RAB3IP, SLC25A29, BAZ1B, SLC9A2, CPEB2, RPS5, TAF9, DNAJA2, KIF5B, RAMAC, DSP, TLL1, TGFBI, LRPPRC, ACTR2, DHX37, HSDL2, SERPINB5, MRPS25, EFNB2, SLC39A10, CAMSAP3, CSHL1, USP15, RNF168, ZNF273, TNFRSF12A, AUP1, ZBTB34, SLC52A2, FNTA, NIPAL2, GNG12, SIDT2, RPL13, PABPC4, MYO5B, RSL1D1, DNAJC10, NOC4L, RACGAP1, TUBA1A, SCAF4, CYB5R1, ZFPL1, FKBP1A, GOLPH3L, CPEB3, TTC1, IBTK, UFSP2, COP1, TEX15, HPF1, COL4A2, UTP25, FASTKD2, THAP7, TXN2, UBE2C, CPAP, SYS1, RCC1, TTC17, SIRT4, CKMT1A, UGP2, GPATCH4, AIMP1, VASN, TIMM13, ZNRF2, LONP1, CAMKK2, TKTL1, TBC1D14, SYNRG, INF2, CDV3, ADAM10, ARPC5L, CAMSAP1, OTUD7B, AADAT, CDK5RAP1, TIMP3, KCNN4, TAF13, RPS6KB1, MLLT6, SRSF1, ZZEF1, KIF2A, COPS5, KLF14, NT5DC1, RBMS1, SLC35B2, MALSU1, DKC1, POLE4, MRC2, TMED1, DMPK, UBN2, LMF2, RECK, CARD10, SLC6A9, LAMB1, MRPL20, TWNK, HOXA3, TFAP2A, ANKRD17, LDAH, RPS12, TBC1D12, ARMC12, NACA, MSL1, DNAJB4, SLCO3A1, CFLAR, AHNAK2, PAG1, POLDIP2, CFAP45, ZNRD2, MRFAP1, IPPK, SNTB2, FSCN2, ZHX1, USP8, BDNF, MTOR, TOR1A, XYLT1, CD274, MRPS35, RPL36, IPO4, TRMT13, ITGA2, ITGB4, AAAS, KANK1, NT5C3A, FAM229B, CARD19, PABIR1, RPS17, ADGRE5, LYAR, AKTIP, PTGS2, EDC3, CRKL, IVNS1ABP, LAMP2, CCNT1, SYNGAP1, VPS4A, ATP13A3, BSPRY, ELK4, LAMB3, USP31, RIOX2, PLEKHA1, PDE4D, SYNJ1, FTH1, MPDU1, TMEM87A, MTMR3, CLIP2, TLE4, TFB1M, EIF3E, RPL3, DHX30, ANPEP, PELO, LANCL1, EIF3M, EIF3K, RRP15, EIF3C, RPL10, SPOUT1, KCNS2, UTP14A, ELAC2, COQ3, SNRPA1, PHKA1, C2orf42, CHPT1, ARHGAP32, GPAA1, PNISR, ANAPC13, RPL10L, VKORC1, AGFG1, SCAMP5, AXIN2, EML4, TMEM255A, POLDIP3, MSL3, GNB1, DESI1, ZNF585B, CYP26B1, AGER, SETD1B, LUZP1, BRAT1, CHD3, MMS19, ELP3, RHOT1, PNPLA6, TPPP3, KLHL34, HGF, EIF1AX, CHMP4B, SLC4A1AP, RARS1, MTFR1L, EIF4B, ABCF2, MED13, SEC61A2, PEX14, G3BP2, REL, PDCD1, ABL2, MIS12, DVL1, CDK17, BACE1, ETFRF1, NAA15, PSKH1, MLLT11, NOL11, EIF2B5, TMEM69, KPNA1, RS1, PLCXD2, CCNJ, STX17, BEX3, RAB9B, LMO7, RELT, UBFD1, PYGB, PLPBP, ATP5MC3, SYT11, POLB, AURKAIP1, SLC25A39, SERINC5, TNRC6B, GSTT2B, PURA, KIF23, YWHAH, TP53INP2, DLD, KDR, CDC123, ZDHHC16, AURKB, HTRA1, GPD1, UTP3, LAMTOR5, LUC7L, HYAL3, MED24, DOCK9, AQP12B, RPL21, GLRX, PMS1, DHX36, IFT74, FCF1, ZYX, TBPL1, DHX38, AMPD1, TMEM43, FBXW11, PGLYRP1, HTT, PRELID3B, KIN, STK33, PLAG1, CUL2, EGLN2, DMAP1, ASH1L, ZRANB1, KIDINS220, STT3B, OSGEPL1, ADGRL1, CPNE8, PIK3R1, BFAR, SPRYD3, HOXC8, ANKLE2, OSBPL3, RPSA, PLAUR, OIP5, MTNAP1, MYB, FECH, GTPBP8, PLSCR4, BTAF1, POLR2A, TIA1, SLC39A14, PSMC2, RPRD1B, DAPK1, BAG6, RAB12, YIPF6, METAP2, NCAPG, PRMT2IP, OGT, CARD8, ZNF622, IRS4, PCK2, SMAD7, RHOV, SLC35A1, CCDC83, OLFM4, ZNRF3, PDCD6IP, TM4SF1, CNNM2, JPT2, ENTPD6, NALF2, EIF3F, SMPD4, CABIN1, HNRNPA2B1, DUSP14, RAB23, HEATR3, USP42, RIOK3, PPAN, PPP1R11, CYSLTR2, IFNG, ODF2L, WNT3A, PCDHGB4, AVL9, IKZF4, FTL, NSUN2, KCNC4, CACNA2D1, IL12B, H2AC14, DDX3Y, RAD51C, EIF3CL, GOT2, UFC1, EXD2, NUMB, EN2, CREBRF, RUSF1, CCT8, POLR1C, EZH1, CALU, RASEF, LSM5, ENPP2, NOB1, RRP9, MOB3C, RP1L1, AEBP2, HDHD5, TUBGCP2, NUCKS1, EIF3A, L2HGDH, CENPF, RPSA2, TUBB4B, NNT, NPR3, CPNE1, CNOT7, EPCIP, ENTPD1, CLNS1A, SFRP4, PEX12, TASP1, AHCYL1, HOXC10, PAQR3, RTKN, POTEF, COA6, GGA3, ACP2, SLC9A6, FDXR, SLC3A2, YTHDC1, HDHD2, VPS45, GNAT1, CIAO2B, CCT6B, CAMK2G, MAP3K7, PRKAB2, ARG2, UBE2Q2, MEX3C, COMMD10, MEPCE, HSPA9, NCDN, PON2, DICER1, EEF1G, CHUK, ACTN1, GSTM4, GPR180, ALG2, LARP4, KIAA2013, SMURF1, NARS2, HSPA1A, LAMTOR2, YY1AP1, ATF7, SEC11A, CEP63, WDR18, KLHL18, YARS2, KCNG3, KIF14, SNRPC, FBXW7, SNX6, CDC42SE2, PPT1, FURIN, PRKAR2A, ALDH3B1, CYB561A3, RPN1, SLC25A6, PAK1IP1, TDRD3, SUCLA2, DIPK1A, RNF144B, TXNIP, PIP4K2B, DNAJA4, ELOVL1, ENY2, TIGD3, CYP27B1, XPO1, RPL30, PAGR1, HAUS3, ATG14, MTMR4, MEGF8, SRP68, ZNF827, NOC3L, HERC6, NISCH, IRF2BP2, TRAP1, FLCN, SPTLC1, PPP1R12C, LURAP1L, TMCC1, MDN1, ERLIN2, PIEZO1, XPO7, MIX23, BTBD2, DDHD2, RIF1, ARL2BP, UQCC3, RIDA, RPL31, GCC1, ZNF559, BTF3, H1-2, CDKN2A, NUP50, ZBTB2, GABARAPL1, KRT33B, PPA1, PAFAH1B2, GLT8D1, GSG1, MMP25, HEATR1, MRPL1, TBC1D20, NRP1, B3GNT2, TTLL5, TMEM161B, PSMC1, TCFL5, DECR1, PTRH1, OXNAD1, TUBA1C, TELO2, CDC37L1, FASTKD1, TUBB3, UTP20, ALG3, RCC1L, RNMT, PACSIN3, EIF4G3, DHFR2, MTHFR, PNP, LIN7C, GTF3C2, HSPH1, LRRFIP2, COA7, SDCBP, UXT, NSF, ADISSP, UTP23, KLHL40, GOPC, MRPS31, DOCK5, MED12, VTI1B, MAIP1, BPNT2, PPP2R5C, BCL2, COXFA4, TMEM100, PLEKHN1, DMTF1, CDADC1, NPRL3, IPO11, DOCK11, PHC3, ABCC4, ATP5F1C, PSME4, NOL4L, FGF2, YIPF2, SMAD1, DEMA1, ATP8A2, SMARCA4, LIG4, MIB1, SUPT5H, RSRC2, SENP6, EIF5B, GLS2, RPS24, OPRM1, USP3, NUP160, TRAK1, FYRD1, FAT2, RBBP6, DDX31, TRIM32, TPBG, GTF3C3, FAM171A1, MOV10, CNP, IARS1, NIN, SNCG, PDHX, RPS25, USP7, NFKB1, GOLT1B, HOXB13, DHX8, CAAP1, PHKB, SF3A3, HIGD1A, EDC4, GTPBP1, N4BP1, NMD3, H2BC9, YIF1B, SHOC2, RAB11FIP2, TRMT1, APLNR, TRIQK, MRPL40, HSD17B8, ERAP2, MYO19, RBM6, BCAS2, ATP5MK, LYPD2, RIC1, TSC22D2, FUBP1, DHX35, ARMCX2, TARBP2, SOCS2, VPS33B, TRIM35, XKR8, SRP72, SLC35A4, UBE4A, ARIH1, CASK, HARS2, ALKAL2, IPO5, INTS5, CKAP5, KATNAL1, S100A14, MRPS2, DNAJA1, H2BC21, EARS2, H2AC6, AP2A1, PABIR2, PHF19, ADAD2, FMC1, STRAP, NXPH2, TMEM168, MT1E, TMEM126A, RASSF5, TRAF4, SALL1, RNF217, SNX16, UBE2R2, CTSD, CSNK1E, MRPL21, PPIL1, SEH1L, IL36RN, AGRN, EOLA2, WIPF1, ZFP28, LATS1, PDE3B, TBP, DNAJB1, MGAT4A, EFTUD2, MICU2, SART1, NAMPT, DAP3, RCL1, CPSF7, MRPL3, EMC6, ATG9A, SLC2A3, C1orf226, LMTK3, CD180, NDUFA9, ZNF691, DNAAF5, ATP5MC2, RBM15B, IGSF1, PTPN3, CYP2C8, HAPSTR1, RUNX1T1, MAP4, H4C2, ASNS, SLIRP, TM9SF2, ACTMAP, KIF5A, NRXN1, AFG3L2, PTPN18, CA12, CUL4A, PSPH, MRPL10, PABIR3, PRPSAP1, HCFC2, PHLDB2, ZBTB10, ZNF284, CDC20, TOMM34, FZD6, METTL13, BCCIP, ZRANB2, ASCC3, LRRC57, LAMTOR4, RIMS3, GPRC5A, NDUFAF4, CDC25A, HSPBP1, AMOT, SERPINE2, TCP1, IFNGR2, PPP4R3B, PWWP2A, NOP10, MERTK, IWS1, GPR55, PPP6C, IDH3A, HOXD13, FGFRL1, STXBP3, NCKAP5L, SNX15, E2F7, SACM1L, ORC4, ARL3, ACOT8, GFM1, COMT
